Paper: PMC9340319
Gene lists read by software from the paper's tables and supplementary files (Rummagene). Names were converted to human gene symbols, whatever the organism studied; row order is not kept.

Column: sj-docx-2-tct-10.1177_15330338221117003.docx-0-Unnamed_0
Caption: sj-docx-2-tct-10.1177_15330338221117003 - Supplemental material for Weighted Correlation Network Analysis of Cancer Stem Cell-Related Prognostic Biomarkers in Esophageal Squamous Cell Carcinoma  Click here for additional data file
Genes (7): CILP, CST1, DPP4, F2RL2, PITX2, RIOX1, ZFHX4
